Paper: PMC9259879
Gene lists read by software from the paper's tables and supplementary files (Rummagene). Names were converted to human gene symbols, whatever the organism studied; row order is not kept.

Column: Table_2.xlsx-Sheet1-CAD
Caption: were assessed after 48 h. The primer and specific siRNA sequences are included in **Table S2**  Primer and specific siRNA sequences were used in this study. siRNA, small interfering RNA  Click here for additional data file
Genes (7): LGALS3, CD44, MT3, FOXM1, B3GAT3, CD24, SLC51B

Column: fonc-12-913432.nxml--Id
Caption: used to further investigate the importance of these DEGs ( Figures 2A, B ; **Table 1**)  Multivariate Cox analysis results of glycosylation-related genesCADB3GAT3SLC51BLGALS3MT3
Genes (5): MT3, CAD, B3GAT3, SLC51B, LGALS3

Column: Table_1.xlsx-genes-A3GALT2
Caption: and relevant gene sets were retrieved from the Molecular Signatures Database (MSigDB, http://www.gsea-msigdb.org/gsea/msigdb/) ( **Table S1**)  Glycosylation-related pathways and genes retrieved from MSigDB. MSigDB, Molecular signatures Database  Click here for additional data file
Genes (569): FUT1, NSF, ARF5, MUC5B, CAPZA1, MAN2A1, TUBB2B, EXTL2, NANS, MIA3, ADAMTS9, TUBA4A, PGM3, GANAB, ST6GALNAC3, FCSK, DOLPP1, CAPZA3, MUC13, GALNT3, VEGFB, RNF103, UBXN1, GLT6D1, GALNT7, SEMA5A, SAR1B, MAN1B1, SRD5A3, ST6GAL1, CNIH1, CHP1, NAGPA, LUM, COPB2, GOSR2, MGAT5B, STT3A, TRAK1, STX5, B4GALT4, GCNT4, ADAMTS18, MUC7, SEC22B, TMED2, MT3, NUDT14, TUBA1B, SSR4, FUT7, NOTCH3, CD59, AMFR, OMD, ST6GALNAC2, OGT, TUBA3C, B3GAT1, SLC17A5, ATP6V1A, TUBB3, TMEM115, DAD1, LHB, GBA2, MIA2, THSD7B, GALNT9, FUT4, ALG8, SLC35A2, B4GAT1, SEC22C, GALNTL6, GFUS, SEC24B, ADAMTSL5, THSD1, TUSC3, GOLGB1, POMT2, FUT3, ADAMTS13, GOLGA2, NCAN, PREB, DYNC1I2, ALG12, RNF185, SEC24C, B3GALT9, B3GALT5, GCNT7, CTSZ, MGAT1, TRAPPC2, VCP, GCNT3, MAGT1, RAMP1, DYNC1LI2, ST3GAL5, GALNT4, SDF2L1, EDEM1, XXYLT1, EDEM2, SLC26A2, PIGV, NAPG, POFUT3, SEC22A, CAPZB, TMED3, SDC2, C1GALT1C1L, GBA1, SBSPON, GFPT1, AGRN, NANP, GXYLT1, ACAN, CNIH3, COG2, TMEM59, PSEN1, GALNT15, SPTBN4, C1GALT1C1, IL15, ARF3, B3GNT6, NEU2, ARF1, SPTBN2, TUBAL3, COG1, ADAMTS19, GALNT17, KRTCAP2, ARFGAP3, AQP11, POFUT2, TMTC3, CHST6, GRIA1, ADAMTS1, DDOST, GPC3, SDC3, DCTN2, ANK2, SLC35H1, ADAMTSL3, HSPG2, ATP6AP2, A4GNT, RFT1, COPZ1, DPY19L2, COG7, RAD23B, NEU3, DCTN1, GNPNAT1, GCNT2, B3GALT2, UAP1, PLOD3, QTGAL, ADAMTS4, S100A12, INS, GALNT8, FOLR1, LFNG, TMEM258, SCFD1, PPP6C, SEC16B, ADAMTS12, KDELR3, CTSC, ALG10, MARCHF6, MGAT2, CHSY1, GALNT11, TRAPPC2L, TRAPPC6A, NGLY1, NAPB, LARGE1, DCTN4, GCNT1, ADAMTS10, CHST8, RPN1, UGGT1, ATP6V0A2, ADAMTS20, TUBB2A, DPY19L3, GALT, CALR, B3GALNT1, B3GNT8, ANKRD28, RNF5, CHST14, TRAPPC1, LMAN2, PDIA3, RAB1A, B3GAT2, TET2, YKT6, PRKCSH, ST8SIA5, ST8SIA2, POFUT4, ARF4, POMK, TUBB8, GALNT16, GPC5, DPM1, MUC17, TUBB1, DOLK, GALNT5, B3GALT6, AGA, UBB, AGER, MAPK3, S100B, ALG13, CMAS, ALG2, GMDS, F5, ANK3, B4GALT3, MUCL1, ALG14, F8, SLC39A8, PPP6R1, MUC15, ADAMTS5, ATP6V1E1, DPM2, SEL1L, B3GLCT, NOTCH4, TMTC4, NPC1, CSNK1D, DCTN6, ADAMTS17, SYVN1, AREG, ST3GAL4, TRAPPC9, SLC35C1, SPTAN1, CGA, ASGR2, ST8SIA3, COPE, GALE, POMGNT1, ST3GAL2, GPC6, EOGT, PIGB, OST4, CAD, ALG9, ADAMTS14, ADAMTS2, SPTBN5, COPG2, ST3GAL1, B4GALT2, OGA, EXT2, CNIH2, MANEA, FUT9, TMTC2, FKTN, GFPT2, SDC1, POGLUT1, ADAMTS7, APP, GOSR1, MUC5AC, FUT8, CHST3, GMPPA, MGAT4B, GBGT1, MGAT5, GALNT6, B3GALT1, MLEC, FUOM, PGM1, MUC20, STT3B, SLC51B, NUS1, BGN, SEC24A, ADAMTS15, GPC4, TRAPPC4, TRIP11, GBF1, ALG3, MUC16, ALG6, B3GALT4, TET3, SEC23IP, ACTR10, TFG, FKRP, TMTC1, NOTCH2, PRELP, ADAMTSL2, NAPA, NPL, EXTL1, POGLUT3, ST6GALNAC1, COG5, THBS2, GALNT12, MAPK1, LMAN1, MUC19, THSD7A, SPTB, ABO, USO1, MGAT4A, MOGS, KDELR1, CSPG5, TUBA3E, SEMA5B, BET1, COL7A1, MVD, ADAMTSL1, DERL1, DYNC1H1, COPA, MAN1A2, SDC4, GALNT18, ANK1, MUC12, NEU1, NOTCH1, EDEM3, FMOD, FUT2, B4GALNT1, DYNLL1, THSD4, GORASP1, EXTL3, MAN1C1, MUC4, TRAK2, B4GALT7, ALG1L2, RNF139, COG8, LGALS3, RPN2, POMT1, CAPZA2, TUBB8B, ABCA2, OSTC, SAA1, HEXB, SEC31A, B3GAT3, CFP, ACER2, MCFD2, COG6, ARFGAP2, POMGNT2, CANX, GMPPB, RAB1B, MPDU1, B3GNT9, ST3GAL3, TUBA1C, KDELR2, DCN, GALNTL5, OGN, SEC13, DPY19L1, GXYLT2, DYNLL2, MPI, BCAN, GALNT1, ST3GAL6, UBE2J1, BET1L, COPZ2, LARGE2, DCTN5, TUBA8, ST8SIA4, ALG1, GPC2, B3GNT4, C1GALT1, PPP6R3, PMM2, KERA, TRAPPC5, B4GALNT2, MUC2, RXYLT1, TET1, GAL3ST1, COG3, MGAT4D, ADAMTS6, ACTR1A, SLC35A1, SPON1, UGGT2, TGFA, MUC21, SPON2, OS9, ADAMTS3, SEC23A, FUCA1, ARFGEF1, RPS27A, MGAT3, CSPG4, POFUT1, FPGT, MUC1, CHST10, TUBA3D, SEC24D, TMED10, ST6GALNAC5, LMAN1L, TRAPPC6B, GLB1, TRIM13, UBC, HEXA, ADAMTSL4, B4GALT6, POGLUT2, TMED7, GALNT13, GALNT2, PARK7, CHST4, PAPSS2, TMEM165, COG4, DAG1, GPC1, LMAN2L, TMED9, TUBB4B, COPG1, ST8SIA1, DHDDS, MAN1A1, ST6GALNAC4, HMGB1, PIGM, B4GALT5, UMOD, TUBA1A, RENBP, GNE, ARFGAP1, DPY19L4, MUC3A, VMA22, CRPPA, DPM3, MGAT4C, FUT5, GALK1, DERL2, PSMC1, TUBB6, ADAMTS16, PIGZ, ENGASE, ST8SIA6, ST6GAL2, ALG5, ARCN1, B3GNT2, TRAPPC3, SERP2, PMM1, NAGK, THBS1, EXT1, B3GNT5, ENTPD5, SEC16A, ALG11, SERP1, CD55, DYNC1I1, B3GNT3, UBA52, B4GALT1, SPTBN1, SPTA1, DCTN3, CLN5, DERL3, MAN2B1, ST6GALNAC6, GALNT10, SERPINA1, CTSA, MUC6, ALG10B, MAN2A2, AMDHD2, FUT6, TRAPPC10, ASGR1, STX17, DYNC1LI1, GALNT14, VCAN, NEU4, TBC1D20, B3GNT7, COPB1, TUBB4A, TUBA4B, GGTA1, VMA12, ADAMTS8
